Paper: PMC12203752
Source: Rummagene, which extracts columns of genes from supplementary tables. Genes are given as human symbols even where the study used another organism, and not in the table's order.

Column: Supplementary_Table_S6.xls-Upstream_analysis_using_IPA-Supplementary_Table_S6_Upstream_analysis_using_IPA
Genes (89): ADAM15 ADCYAP1 ARHGEF7 ARID1A ASCL1 ATOH8 CDC20 CDCA7L CHRD CHRNA9 COL9A1 COP1 CSF3R DAG1 DCX DLG1 EEF1A1 EGR2 ELAVL2 EOMES ESR2 FERMT2 FGF8 FIGLA FOSL1 FREY1 GALNT6 GATA1 GDF7 GNA14 GNA15 GSC H3-3A H3-3B H4C16 HAPLN1 HDAC1 HRAS ITGB1 KMT2A LEO1 LGALS7 LHX1 LRRC26 LRRFIP2 MAP2K3 MBD2 MECP2 MESP1 MESP2 METTL3 MRPS5 MT3 NAALADL2 NACC1 NAMPT NEGR1 NFIB NMNAT1 OTX1 PEAR1 PHF19 PKP2 PSIP1 PTP4A1 RGS4 RNF5 RUNX2 SEC24A SGCG SLC16A2 SLC17A7 SLCO1C1 SLIT2 SOCS3 SPINT2 SUPT16H TCF15 TET1 TGFB3 TMEM208 TMPO TRAF7 TSHZ3 TWIST1 UGDH USP44 ZBTB17 ZBTB48
